Gene lists read by software from the paper's tables and supplementary files (Rummagene). Names were converted to human gene symbols, whatever the organism studied; row order is not kept.

Genes (1542): A1CF, AAMP, AARS1, ABCA2, ABCA4, ABCB8, ABCC8, ABCC9, ABCD4, ABCF1, ABCF3, ABHD16A, ACADM, ACAP3, ACD, ACIN1, ACO2, ACP5, ACP6, ACSL3, ACTR1B, ACTR3B, ACVR1C, ADAM11, ADAP1, ADAP2, ADAR, ADH5, ADPGK, ADPRS, AFG3L2, AFP, AGO1, AGO2, AGPS, AGR2, AGTPBP1, AIFM1, AIMP1, AIMP2, AKAP8L, AKR1C3, AKTIP, ALDH2, ALDOA, ALDOB, ALOX12B, ANKHD1, ANKRD13B, ANKZF1, ANP32A, ANP32B, ANPEP, ANTKMT, ANXA3, ANXA9, AP3B2, APBB1IP, APLF, APLP1, APOA1, APOA2, APOBEC1, APOBEC2, APOBEC3F, APOBEC3G, APOC1, APOC2, APOD, APOF, APOL1, APOM, ARAP1, ARHGEF10L, ARHGEF15, ARIH2, ARL1, ARL15, ARL2, ARL2BP, ARL3, ARL4D, ARL8B, ARMCX2, ARMCX3, ARPC3, ARSF, ARSL, ASAH1, ASB13, ASCC2, ASL, ASNS, ASS1, ASXL2, ATP1A2, ATP5F1A, ATP5F1B, ATP5F1C, ATP5IF1, ATP5MC3, ATP5MF, ATP5PD, ATP6V0E1, ATP6V1E1, ATP6V1F, ATP6V1G2, ATP6V1H, ATPAF1, ATPAF2, ATRX, B3GALT4, B3GNT4, B4GALT1, B4GALT3, BAG6, BAMBI, BANF1, BARD1, BBOX1, BCCIP, BCS1L, BET1, BFSP1, BFSP2, BHLHE40, BHLHE41, BICRAL, BLOC1S1, BLOC1S2, BLOC1S3, BLOC1S4, BLOC1S5, BMI1, BMP15, BMP2K, BORCS5, BPGM, BRD1, BRD3, BRD7, BRIX1, BSDC1, BSN, BTAF1, BTBD1, BTBD10, BTBD2, CA12, CACHD1, CACNA1H, CACNB4, CADPS, CAMSAP3, CAPNS1, CAPZB, CARHSP1, CARS1, CASP5, CAST, CAT, CBR3, CBX8, CBY1, CCDC106, CCDC137, CCDC7, CCDC86, CCDC88B, CCDC90B, CCDC92, CCHCR1, CCL18, CCL20, CCNDBP1, CCNL1, CCNL2, CCNO, CCR6, CCSER2, CCT2, CCT3, CCT5, CCT6A, CCT7, CD101, CD2BP2, CD58, CD99, CDA, CDC73, CDH10, CDH12, CDH18, CDH19, CDH24, CDH6, CDH7, CDH9, CDK11A, CDK12, CDK13, CDK19, CDK5RAP2, CDK5RAP3, CDKN2B, CDKN2C, CELF1, CELF2, CELF3, CELSR2, CEMIP, CEP126, CEP95, CETN3, CETP, CFAP263, CFD, CGGBP1, CHD1, CHD3, CHGB, CHKA, CHMP2B, CHMP7, CHRAC1, CHRM1, CHRM4, CHRM5, CHRNB1, CIAO1, CIAO2A, CIAO2B, CIB1, CIDEA, CIRBP, CKAP4, CKMT2, CKS2, CLCA1, CLDN12, CLIC1, CLIC2, CLK1, CLNS1A, CLP1, CLPB, CLTA, CLTB, CNBP, CNDP1, CNDP2, CNGB1, CNOT12, CNPY4, COL11A1, COL23A1, COL9A2, COMMD3, COMMD8, COPS6, COPS7B, COQ6, COX17, COX4I1, COX5A, COX6C, COXFA4L2, CPE, CPNE3, CPSF2, CPSF3, CRABP1, CRADD, CRCT1, CRELD1, CRIP1, CRIPTO, CRMP1, CRYAA, CRYAB, CRYBA1, CRYBA2, CRYBA4, CRYBB1, CRYBB2, CRYBB3, CRYGC, CRYZ, CS, CSDE1, CSE1L, CSH2, CSRP2, CSTF1, CSTF2, CSTF3, CTCF, CTDP1, CTSE, CYB561D2, CYFIP1, DACH1, DAP, DAPK2, DARS1, DBN1, DCP1A, DCP2, DCTN3, DDIT4, DDIT4L, DDN, DDR1, DDX1, DDX11, DDX17, DDX18, DDX19B, DDX20, DDX24, DDX27, DDX3X, DDX49, DDX6, DEAF1, DEFB1, DEFB103A, DEXI, DHX34, DHX37, DHX9, DICER1, DIS3L2, DKC1, DLG5, DLST, DMWD, DNAAF5, DNAI1, DNAJA1, DNAJB11, DNALI1, DOHH, DPM1, DPM2, DPM3, DPP3, DPPA3, DPPA4, DPYS, DPYSL2, DPYSL3, DPYSL4, DPYSL5, DR1, DRAP1, DRC9, DSN1, DUS2, DUSP11, DUSP12, DUSP23, EAF1, EAF2, EBAG9, ECH1, EDEM2, EEF1A1, EEF1A2, EEF1B2, EEF1D, EEF1G, EFTUD2, EGFL6, EIF2B3, EIF2S2, EIF2S3, EIF3F, EIF4H, EIF5A, EIF6, ELAVL1, ELL, ELL2, ELL3, ELOA, ELOF1, ELP1, EMD, EMG1, EML4, ENO1, ENO2, ENOX1, ENOX2, ENSA, ENTR1, EPHX2, EPM2A, EPM2AIP1, EPN1, EPRS1, ERC2, ERH, ERVW-1, ETF1, ETHE1, ETV3, EVA1A, EYA1, EYA3, EYA4, F8A1, FAM107B, FAM131A, FAM135B, FAM32A, FARSA, FASN, FASTKD4, FAU, FBL, FBP2, FBXO33, FERMT1, FEZ1, FICD, FKBPL, FLACC1, FLII, FLYWCH1, FMN1, FMNL1, FMNL2, FMNL3, FMR1, FNBP4, FOXP3, FRMD5, FSD1, FTH1, FTL, FTSJ3, FUBP1, FUNDC2, FUS, FUT7, FXR1, FXYD6, FZD3, G6PD, GADD45G, GAN, GANAB, GAPDH, GAR1, GATD1, GBE1, GBP2, GCSH, GDF9, GDPD2, GEMIN4, GEMIN5, GEMIN6, GEMIN7, GGT1, GIGYF2, GIPC2, GIPC3, GIT1, GLDC, GLMN, GLP1R, GLRA2, GLRB, GLRX2, GLYAT, GMCL1, GMFG, GMPS, GNE, GNL3, GNPAT, GOLGA4, GOLM1, GPC1, GPD1, GPD2, GPHN, GPRASP1, GPRASP2, GPRC5C, GRHPR, GRK7, GSDME, GSPT1, GSPT2, GSR, GSTM4, GSTO1, GSTP1, GTF3A, GTF3C1, GTF3C2, GTF3C4, GYPC, H1-0, H1-2, H2BC15, H3C10, H3C8, HABP4, HACE1, HAMP, HAP1, HARS1, HAUS2, HDAC11, HDHD2, HDLBP, HERPUD1, HEXD, HIGD1B, HIP1, HIP1R, HJURP, HK1, HLA-DQA1, HLTF, HM13, HMG20B, HMGCL, HMGXB4, HMOX2, HNRNPA1, HNRNPA2B1, HNRNPA3, HNRNPD, HNRNPF, HNRNPH1, HNRNPH3, HNRNPK, HNRNPL, HNRNPLL, HNRNPR, HNRNPU, HNRNPUL1, HPR, HRH2, HSD17B4, HSPA1B, HSPA8, HSPA9, HSPB1, HSPB3, HSPBAP1, HSPBP1, HSPE1, HSPH1, HTATSF1, HTR7, HTT, HYLS1, IARS1, IDH1, IDH3A, IDH3B, IDH3G, IDO1, IDUA, IFI6, IFIT5, IFNL1, IFNL2, IFNLR1, IFT57, IFT80, IGDCC3, IGF2BP2, IGHMBP2, IGSF21, IGSF9, IK, IL17B, IL17RB, IL25, IL33, ILF2, ILF3, IMMT, IMPA2, IMPDH2, ING5, INO80C, INSM1, INTS1, INTS4, IPO5, IPO7, IPO8, IREB2, IRX5, ITIH2, ITPRID2, ITSN2, IVNS1ABP, IWS1, JPT1, KARS1, KAT5, KAT7, KATNAL1, KBTBD4, KCNJ11, KCNJ8, KCNMA1, KCNMB1, KCTD3, KDM1A, KDM4B, KDM6A, KHDC4, KHDRBS2, KHDRBS3, KIAA0232, KIAA0513, KIAA1191, KIAA1549, KIF15, KIF22, KIF2B, KIF4A, KIFC2, KLF6, KLHDC2, KLHL20, KLHL26, KLK10, KNL1, KNTC1, KPNA6, KPNB1, KRI1, L3MBTL2, LALBA, LAMA4, LAMTOR5, LAPTM4A, LARS1, LBR, LDHA, LDHB, LGALS2, LGALS4, LGALS7, LIG4, LIPT1, LMNA, LMNB1, LMO7, LNPEP, LPL, LRP12, LRRC1, LRRCC1, LRRFIP1, LRRFIP2, LSM1, LSM10, LSM11, LSM12, LSM14B, LSM2, LSM3, LSM4, LSM5, LSM6, LSM7, LTA4H, LUC7L, LUC7L2, LUC7L3, LY6H, LYAR, LYPLA2, LZTS1, MAD2L1BP, MAGEB4, MAGED2, MAGED4B, MAGEH1, MAN2A2, MAOA, MAP1B, MAP1LC3A, MAP7D1, MAPK6, MATR3, MBD5, MBD6, MBP, MCOLN1, MCRIP2, MCUB, MDH1, MED10, MED31, MELK, MGLL, MGST2, MICU2, MIF, MINDY1, MINDY3, MIS12, MKI67, MKKS, MKS1, MLC1, MLLT3, MMP11, MOB4, MOGS, MORN2, MPC2, MPHOSPH6, MPP1, MPP3, MRPL28, MRPL38, MRPL4, MRPL42, MRPL44, MRPL9, MRPS12, MRPS22, MRPS26, MRPS31, MRPS6, MRPS9, MS4A7, MT-ND3, MT-ND4, MTF2, MTG1, MTHFR, MTMR2, MTSS1, MVD, MYH1, MYH13, MYO3A, MYO9A, MYPOP, NAA38, NACA, NAE1, NAP1L5, NARF, NARS1, NASP, NAT9, NAV1, NAV2, NAXE, NBAS, NBL1, NBR1, NCALD, NCAPD3, NCBP1, NCBP2, NDRG1, NDRG2, NDUFA6, NDUFA7, NDUFAF3, NDUFB3, NDUFB8, NDUFB9, NDUFS7, NDUFV2, NDUFV3, NEFL, NEK7, NEK9, NELFA, NELFCD, NFAT5, NFU1, NGEF, NHEJ1, NIFK, NIPBL, NIPSNAP1, NIPSNAP3A, NKTR, NMD3, NME2, NMRK2, NOL12, NOP53, NOVA1, NPLOC4, NPM3, NPTX1, NPTX2, NPTXR, NRSN2, NSFL1C, NSL1, NSMF, NUDT3, NUFIP2, NUP107, NUP133, NUP153, NUP214, NUP50, NUP54, NUP58, NUP62, NUP85, NUP88, NUP98, NUTF2, NVL, NXF1, NXF2, NXF3, NXT1, NXT2, NYNRIN, OAT, OCM2, ODF2L, OFD1, OGA, OGFOD2, OGG1, OLA1, OLFM2, OLFML3, OPN1MW, OPTN, ORAI2, ORMDL3, OSBP2, OSTF1, OTC, OTUD5, PAAF1, PABPC1, PABPC4, PABPN1, PAEP, PAFAH1B1, PAFAH1B2, PAFAH1B3, PAIP2, PAIP2B, PAN2, PAN3, PAPOLA, PAPSS1, PBLD, PBX2, PCBP1, PCBP2, PCBP3, PCDHA4, PCIF1, PCLO, PCMT1, PCSK7, PDCD5, PDCD7, PDCL, PDE1A, PDE6D, PDIA2, PDZK1IP1, PEX2, PFDN1, PFDN2, PFDN4, PFKL, PFN1, PFN2, PGAM5, PGD, PGK1, PHACTR3, PHAX, PHC1, PHC2, PHF10, PHF23, PHGDH, PHIP, PHPT1, PHYHIP, PIAS4, PIGA, PIGC, PIGH, PIGQ, PIGY, PIM2, PIN4, PIPOX, PIWIL1, PIWIL2, PIWIL4, PJA1, PKM, PLA2G15, PLEKHA4, PLEKHA5, PLEKHM1, PLK2, PLPP2, PLTP, PLXNA2, PMF1, PNISR, PNN, PNO1, PNP, PNPLA2, POLA2, POLB, POLDIP2, POLE2, POLE3, POLE4, POLR2A, POLR2B, POLR2C, POLR2D, POLR2E, POLR2F, POLR2G, POLR2H, POLR2I, POLR2K, POLR2L, POLR3C, POLR3F, POLRMT, POT1, PPA1, PPBP, PPFIA1, PPFIA2, PPFIA3, PPFIA4, PPFIBP1, PPFIBP2, PPHLN1, PPIA, PPID, PPIE, PPIG, PPIH, PPM1E, PPOX, PPP1R16A, PPP1R8, PPP2R2D, PPP4R3B, PQBP1, PRCC, PRDM1, PRDX3, PRDX4, PRDX5, PRF1, PRG2, PRIM1, PRKCSH, PRKN, PRKRA, PRM1, PRMT1, PRMT3, PRMT5, PRMT8, PRP4K, PRPF18, PRPF38A, PRPF4, PRPF40A, PRPF40B, PRPF8, PRPH, PRPH2, PRPS1, PRPS2, PRPSAP1, PRSS23, PSD, PSG1, PSG5, PSG9, PSMB10, PSMC1, PSMC2, PSMD11, PSMD2, PSMD5, PSMD7, PSME1, PSME2, PSMG2, PSPC1, PTBP1, PTCD3, PTGS2, PTH, PTH2, PTH2R, PTMS, PTN, PTPN23, PTPN4, PTPRCAP, PTPRD, PTPRK, PTPRM, PTPRN, PTPRS, PTPRT, PTRH2, PTTG1, PTTG1IP, PUF60, QTGAL, QTRT1, RAB17, RAB29, RAB31, RAB35, RAB40C, RAB8B, RAD18, RAE1, RAG2, RALY, RAN, RANBP1, RANBP10, RANBP2, RANBP3, RANGRF, RARS1, RAVER2, RBM11, RBM12, RBM17, RBM23, RBM42, RBM4B, RBM5, RBM7, RBMX, RBMXL2, RBMY1A1, RBP4, RCC1, RCN2, RECQL4, REG1B, RER1, RETN, RETREG2, REXO1, RFC5, RFLNB, RGL2, RGMA, RGPD5, RGS1, RHOH, RIF1, RILPL2, RINT1, RNF10, RNF146, RNPS1, ROBO1, ROBO2, ROGDI, ROM1, RP2, RP9, RPA2, RPE65, RPL10, RPL13, RPL13A, RPL15, RPL17, RPL18A, RPL21, RPL22, RPL23, RPL23A, RPL24, RPL29, RPL3, RPL35A, RPL36, RPL37A, RPL4, RPL5, RPL6, RPL7, RPL8, RPLP0, RPLP1, RPLP2, RPS10, RPS16, RPS25, RPS26, RPS28, RPS3A, RPS4X, RPS6, RPS6KC1, RPS7, RPS8, RPS9, RRP1B, RSL24D1, RSRC1, RTL8A, RUFY3, RWDD2B, S100A13, S100A8, S100A9, SAFB, SAP18, SAP30BP, SAP30L, SARAF, SARS2, SART1, SAT1, SAT2, SBF1, SCAF11, SCEL, SCFD1, SCMH1, SCN2A, SCN4B, SCOC, SDHAF2, SEC11A, SEC22B, SEL1L3, SELENBP1, SEPHS1, SEPTIN3, SEPTIN4, SEPTIN5, SEPTIN8, SERPINB2, SERPINB9, SERTAD3, SETDB1, SF1, SF3A1, SF3A2, SF3A3, SF3B2, SF3B3, SF3B4, SFMBT1, SFPQ, SGCE, SGSM2, SH3GL3, SH3GLB2, SH3YL1, SHMT1, SHMT2, SIM2, SIRT6, SIX1, SIX2, SIX3, SIX5, SIX6, SLBP, SLC1A4, SLC1A5, SLC1A6, SLC25A36, SLC25A38, SLC25A6, SLC27A6, SLC35E1, SLC35G2, SLC38A3, SLC40A1, SLIT1, SLIT2, SLIT3, SMARCC2, SMN1, SMN2, SMNDC1, SMPD1, SNAPIN, SNCAIP, SNRNP40, SNRNP70, SNRPA, SNRPA1, SNRPB, SNRPB2, SNRPC, SNRPD1, SNRPD2, SNRPD3, SNRPE, SNRPF, SNRPG, SNRPN, SNU13, SNUPN, SNX19, SNX24, SOBP, SOD2, SOX30, SP110, SPAG7, SPAG8, SPDL1, SPIN1, SPMAP2, SPRY1, SREK1, SRGAP2, SRGAP3, SRP14, SRP19, SRP54, SRP9, SRPK1, SRPK2, SRPK3, SRPRB, SRRM1, SRRM2, SRRT, SRSF1, SRSF10, SRSF11, SRSF2, SRSF3, SRSF4, SRSF5, SRSF6, SRSF7, SRSF8, SRSF9, SSR1, SSRP1, ST13, ST3GAL2, ST3GAL3, STAR, STARD9, STAU1, STAU2, STC2, STEAP3, STIM1, STIM2, STK40, STMN4, STOML2, STRAP, STRN4, STT3A, STX5, STXBP2, STXBP3, STYX, SULT1E1, SULT2B1, SUMO4, SUPT4H1, SUPT5H, SUPT7L, SUPV3L1, SURF2, SUV39H2, SYCP3, SYMPK, SYNCRIP, SYNDIG1, SYT8, TAC1, TAC3, TAC4, TACC1, TACO1, TACR1, TACR2, TACR3, TADA3, TAF15, TAF1D, TALDO1, TAOK2, TARBP2, TARS1, TBC1D17, TBC1D25, TBC1D4, TBCB, TBCD, TBCE, TBL3, TBPL1, TCEA1, TCEAL9, TCERG1, TCF25, TCP1, TELO2, TERF1, TFAM, TFB1M, TFB2M, TFG, TFPT, THAP4, THAP8, THNSL2, THRAP3, THUMPD3, TIAL1, TIMM17A, TIMM17B, TIMM23, TIMM44, TIMM50, TINAG, TINAGL1, TINF2, TK1, TLE1, TLE2, TLE3, TLE5, TLR10, TM4SF1, TMEM147, TMEM214, TMEM222, TMEM62, TMEM67, TMEM70, TMEM9, TMEM9B, TMPO, TMPRSS3, TNFRSF10C, TNFSF10, TNIP1, TNKS, TNKS2, TNNT3, TNPO1, TNPO2, TNPO3, TOE1, TOMM20, TOMM22, TOMM40, TOMM7, TOR1AIP1, TP53BP2, TP53I3, TPI1, TPM4, TPPP, TPR, TPT1, TRA2A, TRA2B, TRAK1, TRAPPC2, TRAPPC4, TRDMT1, TRIB3, TRIM16, TRIM41, TRIM5, TRIM6, TRIOBP, TRIT1, TSC22D1, TSEN2, TSKS, TSPAN6, TSPY1, TSPYL1, TSR2, TSSK2, TTF2, TTR, TUBA1C, TUBA4A, TUBA8, TUBB, TUBB3, TUBB4B, TWF2, TXNDC9, TXNIP, TXNL1, TXNL4A, TXNRD1, U2AF1, U2AF2, UBA3, UBAC2, UBE2B, UBE2V1, UBE2V2, UBE2W, UBE3C, UBE4A, UBL5, UBL7, UBLCP1, UBR1, UBR2, UBR4, UBXN2B, UBXN6, UCP1, UFD1, UGP2, ULK2, UMPS, UNC119, UNG, UPP1, UPP2, UQCRQ, URB2, URM1, USP11, UTP14A, UTP3, UTY, VARS1, VCP, VCPIP1, VDAC2, VDAC3, VIM, WBP11, WBP4, WDR18, WDR33, WDR62, WDR77, WDR89, WFDC2, WFS1, WIPI2, WWC1, XAB2, XPNPEP1, XPO1, XPO4, XPO5, XPO7, XPOT, XRCC4, YBX1, YJU2B, YLPM1, YTHDC1, ZBTB16, ZBTB32, ZBTB45, ZBTB5, ZCCHC17, ZCCHC8, ZDHHC7, ZFAND3, ZFP36L1, ZFP64, ZFPL1, ZHX1, ZHX2, ZHX3, ZMIZ1, ZMYM2, ZNF155, ZNF174, ZNF20, ZNF202, ZNF239, ZNF24, ZNF287, ZNF334, ZNF337, ZNF33B, ZNF341, ZNF346, ZNF384, ZNF410, ZNF473, ZNF598, ZNF622, ZNF689, ZNF691, ZNF7, ZNF74, ZPR1, ZRANB2, ZRSR2, ZSCAN16, ZW10, ZWILCH, ZWINT, ZZEF1
Column: pone.0078919.s003.xlsx-modules_1_dataset-Unnamed_22

Genes (1093): AAGAB, AAMP, AARS1, ABCA2, ABCB8, ABCC8, ABCC9, ABCD4, ABCF1, ABCF3, ABHD16A, ACADM, ACAP3, ACD, ACIN1, ACO2, ACP5, ACSL3, ACSS2, ACTR1B, ACTR3B, ADAM11, ADAP2, ADH5, ADPGK, ADPRS, AGO1, AGO2, AGPS, AGR2, AGTPBP1, AIFM1, AIMP1, AIMP2, AKR1A1, AKR1C3, ALDH2, ALDOA, ALPG, ALPP, ALYREF, ANKRD13B, ANTKMT, ANXA3, ANXA9, APLP1, APOBEC3F, APOBEC3G, APOC2, APOM, ARAP1, ARHGAP18, ARHGEF15, ARIH2, ARL15, ARL2, ARL2BP, ARL3, ARL4D, ARL8B, ARMCX2, ARPC3, ARSL, ASAH1, ASB13, ASCC2, ASNS, ATP1A2, ATP5F1C, ATP5IF1, ATP5MC3, ATP5MF, ATP5PD, ATP6V1F, ATRX, B3GNT4, B4GALT3, B9D1, BAG6, BAMBI, BARD1, BBOX1, BCCIP, BCS1L, BET1, BFSP1, BFSP2, BHLHE40, BHLHE41, BLOC1S1, BLOC1S2, BLOC1S3, BLOC1S4, BLOC1S5, BMI1, BMP15, BORCS5, BPGM, BRD1, BRD3, BRD7, BRIX1, BSN, BTBD1, BTBD10, BTBD2, CA12, CACNB4, CADPS, CAMSAP3, CAPNS1, CAPZB, CARHSP1, CARS1, CASC3, CASP5, CAST, CBR3, CBX8, CBY1, CCDC106, CCDC137, CCDC86, CCDC88B, CCDC90B, CCDC92, CCHCR1, CCL18, CCNDBP1, CCNO, CCSER2, CCT2, CCT5, CCT6A, CCT7, CD101, CD2BP2, CD58, CDA, CDC73, CDH10, CDK19, CDK5RAP2, CDK5RAP3, CDKN2B, CDKN2C, CELF1, CELF3, CELSR2, CEP126, CEP95, CETN3, CETP, CFAP263, CHD3, CHGB, CHMP7, CHRM4, CHRM5, CHRNB1, CIB1, CIDEA, CKAP4, CKMT2, CKS2, CLDN12, CLIC1, CLIC2, CLNS1A, CNDP1, CNDP2, CNPY4, COL9A2, COMMD3, COMMD8, COPS6, COPS7B, COQ6, COX17, COX4I1, COX5A, COX6C, COXFA4L2, CPE, CPSF2, CRABP1, CRADD, CRCT1, CRELD1, CRIP1, CRIPTO, CRMP1, CSH2, CSRP2, CSTF1, CSTF2, CSTF3, CTDP1, CWC22, CYB561D2, DAGLB, DAP, DARS1, DBN1, DCP1A, DCP1B, DCP2, DCTN3, DDIT4, DDIT4L, DDN, DDX1, DDX11, DDX18, DDX20, DDX24, DDX27, DDX39A, DDX49, DEAF1, DEFB1, DEXI, DHX29, DHX34, DHX9, DICER1, DIS3, DIS3L2, DKC1, DLG5, DLST, DMWD, DNAAF5, DNAJA1, DNAJB11, DNAJC30, DNALI1, DPH1, DPP3, DPP7, DPYSL4, DRC9, DUS2, DUSP12, DUSP23, DXO, DYNC1I1, DYNLRB1, EBAG9, ECH1, EDEM2, EEF1A1, EEF1A2, EEF1B2, EEF1D, EEF1G, EFTUD2, EGFL6, EIF1, EIF1AX, EIF1AY, EIF2B3, EIF2S2, EIF2S3, EIF3A, EIF3B, EIF3C, EIF3D, EIF3E, EIF3F, EIF3G, EIF3H, EIF3I, EIF3J, EIF3K, EIF3L, EIF3M, EIF4A1, EIF4A2, EIF4A3, EIF4G1, EIF4G2, EIF4H, EIF5, EIF5B, EIF6, ELL3, ELP1, EMG1, EML4, ENO2, ENOX1, ENOX2, ENSA, ENTR1, EPHX2, EPM2A, EPM2AIP1, EPRS1, ERC2, ERH, ERVW-1, ETHE1, ETV3, EVA1A, EXOSC1, EXOSC10, EXOSC2, EXOSC3, EXOSC4, EXOSC5, EXOSC6, EXOSC7, EXOSC8, EXOSC9, F8A1, FAM107B, FAM131A, FAM135B, FARSA, FASN, FASTKD4, FAU, FBL, FBP2, FERMT3, FEZ1, FICD, FKBPL, FLACC1, FLII, FLYWCH1, FOXN3, FRMD5, FSD1, FTH1, FTL, FTSJ3, FUBP1, FUNDC2, FXR1, FXYD6, FZD3, G6PD, GADD45G, GALNT13, GANAB, GAPDH, GAR1, GATD1, GBE1, GBP2, GCSH, GDF9, GDPD2, GEMIN4, GEMIN5, GEMIN6, GEMIN7, GIPC2, GIPC3, GIT1, GLRA2, GLYAT, GMFG, GMPS, GNE, GNL3, GNPAT, GNPTG, GOLM1, GPAA1, GPD1, GPD2, GPRASP1, GPRC5C, GRHPR, GRK7, GSDME, GSR, GSTM4, GSTO1, GSTP1, GTF3C1, H1-2, H2BC15, H3C10, H3C8, HABP4, HAMP, HAP1, HARS1, HAUS2, HDAC11, HDHD2, HEATR1, HELZ, HEXD, HIGD1B, HK1, HLA-DQA1, HLTF, HM13, HMGCL, HMGXB4, HMOX2, HNRNPA1, HNRNPF, HNRNPH1, HNRNPH3, HNRNPR, HNRNPUL1, HSD17B4, HSPB3, HSPBAP1, HSPE1, HTATSF1, HTT, HYLS1, IARS1, IDH1, IDH3A, IDH3B, IDH3G, IDO1, IDUA, IFI6, IFIT5, IFITM2, IGDCC3, IGHMBP2, IGSF21, IGSF9, IK, IL17B, IL33, ILF2, IMMT, IMPDH2, ING5, INO80C, INSM1, INTS1, INTS4, IP6K1, ITIH2, ITPRID2, ITSN2, IVNS1ABP, IWS1, KARS1, KAT5, KAT7, KATNAL1, KBTBD4, KCNJ11, KCNJ8, KCTD3, KDM1A, KDM4B, KHSRP, KIAA0232, KIAA0513, KIAA1191, KIAA1549, KIF15, KIF22, KIF2B, KIFC2, KLF6, KLHL20, KLK10, KRI1, L3MBTL2, LAMA4, LAMTOR5, LAPTM4A, LARS1, LDHA, LDHB, LGALS4, LGALS7, LIPT1, LPL, LRRC1, LRRC8D, LRRCC1, LRRFIP1, LRRFIP2, LSM1, LSM10, LSM11, LSM12, LSM14B, LSM2, LSM3, LSM4, LSM5, LSM6, LSM7, LTA4H, LUC7L, LUC7L2, LY6H, LYAR, LYPLA2, LZTS1, MAD2L1BP, MAGEB4, MAGED2, MAGED4B, MAGEH1, MAGOH, MAN2A2, MAOA, MAP1LC3A, MAP7D1, MBD5, MBD6, MCOLN1, MCRIP2, MCUB, MDH1, MED10, MED31, MGLL, MGST2, MINDY1, MINDY3, MKKS, MKRN1, MKS1, MLLT3, MOB4, MOCS2, MOCS3, MOGS, MORN2, MPC2, MPHOSPH6, MPP1, MPP3, MRPL38, MRPL42, MRPL44, MRPL9, MRPS12, MRPS22, MRPS31, MRPS6, MRPS9, MS4A7, MT-ND3, MT-ND4, MTG1, MTHFR, MTMR2, MTREX, MTSS1, MYH1, MYH13, MYO9A, MYPOP, NAA38, NACA, NADSYN1, NAP1L5, NARS1, NASP, NAT9, NAV2, NBAS, NBL1, NBR1, NCAPD3, NCBP1, NCBP2, NDRG1, NDUFA13, NDUFA6, NDUFA7, NDUFAF3, NDUFB3, NDUFB8, NDUFB9, NDUFV2, NDUFV3, NEFL, NELFA, NELFCD, NFU1, NGEF, NIPBL, NIPSNAP3A, NME2, NOB1, NOL12, NOP53, NPM3, NUDT3, NUP160, NUP210, NUP85, NVL, NYNRIN, OCM2, ODF2L, OFD1, OGA, OGFOD2, OLA1, OLFM2, OLFML3, OPTN, ORAI2, ORMDL3, OSBP2, OSTF1, OTC, OTUD5, PABPC4, PAEP, PAFAH1B2, PAFAH1B3, PAIP1, PAPSS1, PARN, PBX2, PCDHA4, PCIF1, PCLO, PCMT1, PDCD4, PDCD5, PDCD7, PDE6D, PDIA2, PDZK1IP1, PEX2, PFDN1, PFN2, PGAM5, PGD, PGK1, PHACTR3, PHF10, PHGDH, PHIP, PHPT1, PHYHIP, PIAS4, PIGK, PIGT, PIGU, PIM2, PIN4, PIPOX, PISD, PIWIL1, PIWIL4, PJA1, PKM, PLA2G15, PLEKHA4, PLEKHA5, PLEKHB2, PLEKHM1, PLK2, PLPP2, PMF1, PNO1, PNP, POLA2, POLDIP2, POLE2, POLR2A, POLR2B, POLR2C, POLR2D, POLR2E, POLR2F, POLR2G, POLR2H, POLR2I, POLR2K, POLR2L, POLR3F, POLRMT, POT1, PPA1, PPBP, PPFIA1, PPFIA2, PPFIA3, PPFIA4, PPFIBP1, PPFIBP2, PPHLN1, PPIA, PPM1E, PPOX, PPP1R16A, PPP1R8, PPP2R2D, PQBP1, PRAME, PRDX3, PRDX5, PRG2, PRIM1, PRKCSH, PRKRA, PRMT1, PRMT5, PRMT8, PRP4K, PRPF38A, PRPF8, PRSS23, PSD, PSG1, PSMB10, PSMC1, PSMC2, PSMD11, PSMD2, PSMD5, PSMD7, PSME1, PSME2, PSMG2, PTCD3, PTH, PTH2, PTH2R, PTMS, PTN, PTPN23, PTPN4, PTPRCAP, PTPRD, PTPRK, PTPRS, PUF60, QTGAL, QTRT1, RAB29, RAB31, RAB35, RAB3GAP1, RAB3GAP2, RAB40C, RAD18, RARS1, RBM17, RBM23, RBM4B, RBM5, RBM8A, RBP4, RECQL4, REG1B, RER1, RETREG2, REXO1, RFC5, RFLNB, RGL2, RGMA, RGS1, RHOH, RIF1, RILPL2, RNF10, ROBO1, ROBO2, ROGDI, RP2, RPA2, RPE, RPE65, RPL10, RPL13A, RPL15, RPL17, RPL21, RPL24, RPL28, RPL29, RPL3, RPL35A, RPL37A, RPL4, RPL6, RPL7A, RPL8, RPLP0, RPLP1, RPRD2, RPS10, RPS13, RPS15, RPS16, RPS20, RPS25, RPS26, RPS28, RPS3A, RPS6, RPS6KC1, RPS8, RRP1B, RSL24D1, RSRC1, RTL8A, RUFY3, S100A8, S100A9, SAFB, SAFB2, SAP18, SAP30BP, SAP30L, SARAF, SARNP, SARS2, SAT1, SBF1, SCFD1, SCMH1, SDHAF2, SEC11A, SEC22B, SEL1L3, SELENBP1, SEPHS1, SEPTIN5, SERPINB9, SERTAD3, SETDB1, SF3B2, SF3B3, SF3B4, SGCE, SGSM2, SH3GL3, SH3YL1, SHMT1, SHMT2, SIRT6, SIX6, SKIC2, SLBP, SLC1A4, SLC1A5, SLC1A6, SLC25A36, SLC25A38, SLC25A6, SLC27A6, SLC29A1, SLC35E1, SLC35G2, SLC38A3, SLC40A1, SLIT2, SMARCD2, SMG1, SMG5, SMG6, SMG7, SMN1, SMN2, SMPD1, SMPD4, SMYD3, SNAPIN, SNRNP40, SNRPA1, SNRPB, SNRPB2, SNRPD1, SNRPD2, SNRPD3, SNRPE, SNRPF, SNRPG, SNRPN, SNU13, SNUPN, SNX24, SOBP, SOD2, SOX30, SP110, SPAG7, SPATA20, SPDL1, SPIN1, SPMAP2, SPRY1, SRGAP2, SRPRB, SRRT, SRSF5, SSR1, SSRP1, ST3GAL2, ST3GAL3, STAR, STARD9, STAU1, STAU2, STC2, STEAP3, STK40, STMN4, STOML2, STRAP, STRN4, STX5, STXBP2, STXBP3, STYX, SULT1E1, SULT2B1, SUMO4, SUPT4H1, SUPT5H, SUPT7L, SYMPK, SYNDIG1, TAC1, TAC3, TAC4, TACO1, TACR1, TACR2, TACR3, TADA3, TAF15, TAF1D, TALDO1, TARBP2, TARDBP, TARS1, TBC1D17, TBC1D25, TBCD, TBCE, TBL3, TBPL1, TCEA1, TCERG1, TCF25, TCP1, TELO2, TERF1, TFAM, TFB1M, TFB2M, TFG, THAP4, THNSL2, THOP1, THUMPD3, TIAL1, TINAG, TINAGL1, TINF2, TIPARP, TK1, TLE1, TMEM147, TMEM214, TMEM222, TMEM62, TMEM67, TMEM9, TMEM9B, TMPRSS3, TNFRSF10C, TNFSF10, TNNT3, TOE1, TOMM20, TOMM22, TOMM40, TOMM7, TOX4, TP53I3, TPI1, TPM4, TPPP, TPT1, TRAPPC2, TRDMT1, TRIB3, TRIM16, TRIM5, TRIM6, TRIOBP, TRIT1, TSC22D1, TSKS, TSPAN6, TSPY1, TSPYL1, TSR2, TSSK2, TTR, TUBA1C, TUBB3, TUBB4B, TWF2, TXNDC9, TXNL1, TXNL4A, UBE2B, UBE2V1, UBE2V2, UBE2W, UBE3C, UBLCP1, UBR1, UBR2, UCP1, ULK2, UMPS, UNC119, UNG, UPF1, UPF2, UPF3A, UPF3B, UPP1, UPP2, UQCRQ, URM1, USP11, USP16, USP21, UTP14A, UTP3, UTY, VARS1, VDAC2, VDAC3, VIM, WBP4, WDR1, WDR18, WDR33, WDR62, WDR7, WDR77, WDR89, WFDC2, WFS1, WHR1, WIPI2, WWC1, XRN1, XRN2, YJU2B, YLPM1, ZBTB16, ZBTB45, ZBTB5, ZDHHC7, ZFAND3, ZFP36L1, ZFP64, ZFPL1, ZHX1, ZHX2, ZHX3, ZNF155, ZNF174, ZNF20, ZNF24, ZNF287, ZNF334, ZNF337, ZNF33B, ZNF384, ZNF473, ZNF558, ZNF598, ZNF691, ZNF74, ZPR1, ZZEF1
Column: pone.0078919.s003.xlsx-modules_1_dataset-Unnamed_23

Genes (19): CNKSR3, DLL1, DLL4, DTX1, DTX3, JAG1, JAG2, LFNG, MAML1, MAML2, MAML3, MFNG, NOTCH1, NOTCH2, NOTCH3, NOTCH4, POFUT1, RBP3, WDR12
Column: pone.0078919.s003.xlsx-modules_1_dataset-Unnamed_24; pone.0078919.s003.xlsx-modules_union_2_datasets-Unnamed_19

Genes (28): ARL6IP1, CNKSR3, DLL1, DLL4, DTX1, DTX3, FBXW7, FDFT1, INPP5K, JAG1, JAG2, LFNG, MAML1, MAML2, MAML3, MFNG, NOTCH1, NOTCH2, NOTCH3, NOTCH4, POFUT1, RBP3, RFLNA, SHPRH, SUMF2, TMEM43, WDR12, WDR97
Column: pone.0078919.s003.xlsx-modules_1_dataset-Unnamed_25

Genes (77): ARL6, ARL6IP1, ARL6IP4, ARL6IP6, ATL2, BOLL, CCNC, CDK8, CNKSR3, DAZ1, DAZ3, DAZ4, DAZAP1, DAZL, DCK, DHRS7B, DLL1, DLL4, DTX1, DTX3, DZIP1, DZIP3, FBXW7, FDFT1, FOXJ3, INPP5K, JAG1, JAG2, LFNG, MAML1, MAML2, MAML3, MED11, MED12, MED13, MED13L, MED16, MED17, MED18, MED19, MED20, MED22, MED23, MED25, MED26, MED27, MED28, MED29, MED30, MED6, MED7, MED8, MED9, MFNG, NOTCH1, NOTCH2, NOTCH3, NOTCH4, POFUT1, PUM2, RBP3, RFLNA, SEC61A1, SEC61B, SEC62, SEC63, SERP1, SHPRH, SPC25, SUMF2, TMEM43, UBALD1, USP47, USP49, WDR12, WDR97, WDTC1
Column: pone.0078919.s003.xlsx-modules_1_dataset-Unnamed_26

Genes (89): ARL6, ARL6IP1, ARL6IP4, ARL6IP6, ATL2, BOLL, CCNC, CDK2AP2, CDK8, CNKSR3, DAZ1, DAZ3, DAZ4, DAZAP1, DAZL, DCK, DHRS7B, DLL1, DLL4, DTX1, DTX3, DZIP1, DZIP3, FBXW7, FDFT1, FH, FOXJ3, GLUD1, GOT2, INPP5K, JAG1, JAG2, LFNG, MAML1, MAML2, MAML3, MDH2, MED11, MED12, MED13, MED13L, MED16, MED17, MED18, MED19, MED20, MED22, MED23, MED25, MED26, MED27, MED28, MED29, MED30, MED6, MED7, MED8, MED9, MFNG, NDUFS1, NOTCH1, NOTCH2, NOTCH3, NOTCH4, PC, POFUT1, PUM2, RBP3, RFLNA, RPL9, SEC61A1, SEC61B, SEC62, SEC63, SERP1, SHPRH, SPC25, SUMF2, THOC5, THOC7, TMEM43, UBALD1, USP47, USP49, WARS1, WDR12, WDR97, WDTC1, ZDHHC6
Column: pone.0078919.s003.xlsx-modules_1_dataset-Unnamed_27

Genes (94): APH1A, APH1B, ARL6IP1, BOLL, CCNC, CD177, CDK8, CIB1, CNKSR3, DAZ1, DAZ3, DAZ4, DAZAP1, DAZL, DHRS7B, DLL1, DLL4, DOCK3, DTX1, DTX3, DZIP1, DZIP3, FBLIM1, FBXW7, FDFT1, FERMT2, FLNB, FOXJ3, ICAM5, IFI6, INPP5K, JAG1, JAG2, KCNIP3, KCNIP4, LFNG, MAML1, MAML2, MAML3, MED11, MED12, MED13, MED13L, MED16, MED17, MED18, MED19, MED20, MED22, MED23, MED25, MED26, MED27, MED28, MED29, MED30, MED4, MED6, MED7, MED8, MED9, METTL2B, MFNG, MTCH1, NBR1, NCSTN, NOTCH1, NOTCH2, NOTCH3, NOTCH4, PDZD2, PGAM1, PKP4, PLK2, POFUT1, PSEN1, PSEN2, PSENEN, PUM2, RBP3, RFLNA, SHPRH, SUMF2, THOC5, THOC7, TMED10, TMEM43, TNFAIP8, USP47, USP49, WDR12, WDR97, WDTC1, YME1L1
Column: pone.0078919.s003.xlsx-modules_1_dataset-Unnamed_28

Genes (132): ANKRD6, APEH, APH1A, APH1B, ARHGEF9, ARL6IP1, ATG10, ATG12, ATG16L1, ATG3, ATG4A, ATG4B, ATG5, ATG7, AXIN2, BCL2L13, BLMH, BLOC1S1, BLOC1S2, BLOC1S3, BLOC1S4, BLOC1S5, BMAL2, CCDC88B, CD177, CDX4, CIB1, CLOCK, CNKSR3, CRY1, CRY2, CSNK1D, CSNK1E, CSNK1G1, CSNK1G2, CSNK1G3, DCTN3, DLL1, DLL4, DOCK3, DTX1, DTX3, FBLIM1, FBXW7, FDFT1, FERMT2, FLNB, GABARAP, GABARAPL2, GABRG1, GABRG3, GLRB, GPHN, HELZ, HOXA11, HOXA2, HOXA5, HOXA9, HOXB1, HOXB13, HOXB8, HOXC13, HOXD10, HOXD11, HOXD4, HOXD9, ICAM5, IFI6, INPP5K, JAG1, JAG2, KBTBD7, KCNIP3, KCNIP4, LFNG, MAML1, MAML2, MAML3, MAP1LC3B, MEIS1, MEIS2, METTL2B, MFNG, MLX, MLXIP, MLXIPL, MPC1, MTCH1, MXD4, NBR1, NCSTN, NOTCH1, NOTCH2, NOTCH3, NOTCH4, PBX1, PBX2, PBX3, PDZD2, PER1, PER2, PER3, PGAM1, PGS1, PKNOX1, PKNOX2, PKP4, PLK2, POFUT1, PPP1R14A, PSEN1, PSEN2, PSENEN, RBP3, RFLNA, RPL4, SHPRH, SMYD3, SUMF2, TCP10L, TIMELESS, TIPIN, TLX1, TLX3, TMED10, TMEM43, UBA5, ULK1, WDR12, WDR97, YME1L1, ZDHHC7
Column: pone.0078919.s003.xlsx-modules_1_dataset-Unnamed_29

Genes (754): AANAT, ABCC2, ABHD5, ABR, ACE, ACE2, ACLY, ACP6, ACY1, ADA, ADAP1, ADCY1, ADCY10, ADCY2, ADCY3, ADCY5, ADCY6, ADCY7, ADCYAP1, ADCYAP1R1, ADD1, ADD2, ADD3, ADM, ADORA1, ADORA2B, ADRA1A, ADRA1B, ADRA2A, ADRA2B, ADRA2C, ADRB2, ADRB3, AFAP1, AGAP2, AGRP, AGT, AGTR1, AGTR2, AGTRAP, AHCYL1, AKAP1, AKAP10, AKAP11, AKAP12, AKAP14, AKAP3, AKAP4, AKAP5, AKAP6, AKAP7, AKAP9, ALG10B, ALG2, ALOX12B, AMY1A, ANKS1B, ANXA11, ANXA7, AP3B1, AP3B2, AP3D1, AP3S1, AP3S2, ARCN1, ARF1, ARF6, ARFGAP1, ARFGEF1, ARFGEF2, ARFRP1, ARHGEF1, ARHGEF11, ARHGEF12, ARHGEF18, ARR3, ARRB1, ARRB2, ASAP3, ASCL2, ASIP, ASPH, ATP1A1, ATP1B1, ATP1B2, ATP2B1, ATP6V0A2, ATP6V0C, ATRNL1, ATXN10, ATXN7L2, AVP, AVPR1A, AVPR1B, AVPR2, BANK1, BDKRB1, BDKRB2, C5AR1, CA8, CABP1, CABP2, CACNA1A, CACNA1B, CACNA1C, CACNA1H, CACNA1S, CACNB1, CACNB2, CACNB3, CADPS2, CALB1, CALCA, CALCR, CALCRL, CALD1, CALM1, CALM2, CALM3, CALY, CAMK1, CAMK2G, CAMKK2, CAPN2, CAPNS2, CASR, CCDC22, CCK, CCKAR, CCKBR, CD200, CD200R1, CD34, CEP162, CETN1, CFTR, CGA, CGB5, CHAT, CHORDC1, CHRM1, CHRM2, CHRM3, CHRNA7, CHST4, CHST9, CLCN3, CLIC6, CMA1, CNGA2, CNN1, CNP, CNR1, CNR2, COL25A1, COPA, COPB1, COPB2, COPE, COPG1, COPG2, COPZ1, COPZ2, CORT, CPAMD8, CPNE1, CPNE2, CPNE4, CRCP, CRH, CRHBP, CRHR1, CRHR2, CSNK1G1, CSNK1G2, CSNK1G3, CXCL1, CXCL2, CXCL3, CXCL5, CXCL6, CXCR1, CXCR2, CYTH1, CYTH2, CYTH3, CYTIP, DCAF1, DLX3, DNAJB4, DNAJC14, DNAJC5, DNM3, DPH3, DRD1, DRD2, DRD3, DRD4, DRD5, ECE1, EDN1, EDN2, EDN3, EDNRA, EDNRB, EIF2B1, ENO2, ENPEP, ENTPD5, EPB41L1, EPB41L2, EXOC1, EXOC2, EXOC3, EXOC5, EXOC6B, EZR, FAT1, FBLIM1, FERMT2, FFAR1, FFAR2, FGF10, FGF13, FKBP1A, FKBP1B, FKBP2, FLG, FLNA, FLNB, FOXE1, FRMD4B, FRYL, FSHB, FSHR, FSIP1, FSIP2, FXYD1, FXYD2, FXYD7, GABARAPL1, GABRA1, GABRA4, GABRB1, GABRB2, GABRB3, GABRG2, GABRR1, GABRR2, GAD2, GAP43, GAST, GCG, GCGR, GCNT1, GDE1, GFPT1, GHRH, GHRHR, GHRL, GHSR, GJA1, GJA3, GJA5, GJB1, GJB2, GJB6, GLP1R, GLP2R, GLRX2, GNA11, GNA12, GNA13, GNA14, GNA15, GNAI1, GNAI2, GNAI3, GNAO1, GNAQ, GNAS, GNAT1, GNAZ, GNB1, GNB2, GNB3, GNB4, GNB5, GNG10, GNG11, GNG12, GNG13, GNG2, GNG3, GNG4, GNG5, GNG7, GNGT1, GNMT, GNRH1, GNRHR, GP1BB, GP9, GPM6A, GPR17, GPR26, GPR50, GPRASP2, GPSM2, GPSM3, GRIA1, GRIA2, GRIA3, GRIA4, GRIK1, GRIK3, GRIP2, GRK1, GRK2, GRK3, GRK4, GRK5, GRK6, GRM1, GRM2, GRM3, GRM4, GRM5, GRM6, GRM7, GRP, GRPR, GUCA1A, GUCA1B, GUCA2A, GUCA2B, GUCY2C, GUCY2D, GUCY2F, HABP4, HCRT, HCRTR1, HCRTR2, HLA-DRB3, HMGCR, HMGN1, HMGN2, HMGXB4, HNRNPA0, HOMER1, HOMER2, HOMER3, HPCA, HRC, HRH2, HRH4, HTR1A, HTR1B, HTR1D, HTR2A, HTR2B, HTR4, HTR6, HTR7, IAPP, IL17B, IL17RB, IL1RAPL1, IL25, IMPA1, INSIG1, INSIG2, IPCEF1, IQCB1, IRAG1, ITCH, ITPKB, ITPR1, ITPR2, ITPR3, ITPRIP, KCNE1, KCNE2, KCNE4, KCNH2, KCNJ1, KCNJ3, KCNJ5, KCNJ6, KCNJ9, KCNN2, KCNN4, KCNQ1, KCNQ2, KCNQ3, KCNQ4, KCNQ5, KDELR1, KEL, KLHL3, LHB, LHCGR, LMNA, LMNB1, LMNB2, LNX2, LPAR1, LPAR2, LPAR3, LRRC59, LST1, LTB4R, MAFA, MARCKS, MAS1, MC1R, MC2R, MC3R, MC4R, MC5R, MCHR2, MEP1A, MEP1B, MIP, MLN, MLNR, MME, MRGPRX2, MRPL28, MRPL4, MTNR1A, MTNR1B, MTUS1, MX1, MYCBP, MYCBPAP, MYF6, MYO9B, NAGA, NARF, NBEA, NCS1, NDUFB10, NDUFS6, NDUFS7, NEUROD1, NF2, NGB, NHERF1, NHERF2, NHERF4, NLN, NMT1, NOS3, NOSIP, NOSTRIN, NPFF, NPFFR1, NPFFR2, NPPB, NPPC, NPR1, NPR2, NPR3, NPY, NPY1R, NPY2R, NPY5R, NR6A1, NRDC, NRGN, NTS, NTSR1, NTSR2, NUCB1, NUMA1, NUMB, OCLN, OPN4, OPRD1, OPRK1, OPRL1, OPRM1, ORAI1, OSTM1, OXT, OXTR, P2RX1, P2RX2, P2RX3, P2RY1, P2RY12, PA2G4, PALM2AKAP2, PAM, PCP4, PCSK1, PCSK1N, PCSK2, PCSK6, PDC, PDCD6, PDCL, PDE1A, PDE4B, PDE4D, PDE4DIP, PDE5A, PDE6H, PDIA6, PDLIM5, PDP2, PDX1, PDYN, PDZK1, PEF1, PGRMC1, PHKA1, PHKG1, PHKG2, PI4K2B, PICK1, PIK3CB, PITPNC1, PITPNM2, PLCB1, PLCB2, PLCB3, PLCD1, PLEKHA8, PLIN1, PLIN2, PLPP1, PLXNB2, PMCH, PNOC, PODXL, POLR3H, POMC, PON2, PPEF1, PPEF2, PPM1A, PPM1G, PPP1R14A, PPP1R9B, PPP2R3A, PPP5C, PPY, PRCP, PREP, PRICKLE1, PRKACA, PRKAR1A, PRKAR1B, PRKAR2A, PRKAR2B, PRKCA, PRKCB, PRKCD, PRKCE, PRKCG, PRKG1, PRKX, PRLH, PRLHR, PTAFR, PTGDR, PTGIR, PTGS1, PTH, PTH1R, PTH2, PTH2R, PTHLH, PTPRU, PYY, RALA, RALB, RALBP1, RALGPS1, RAMP1, RAMP2, RAMP3, RASA2, RASD1, RASGRP3, RASSF9, RCOR2, RCVRN, RDH5, RDX, REPS1, RGL4, RGR, RGS10, RGS11, RGS12, RGS13, RGS14, RGS16, RGS17, RGS18, RGS19, RGS2, RGS20, RGS4, RGS5, RGS6, RGS7, RGS9, RGS9BP, RHO, RIC8A, RIC8B, RIPK4, RLBP1, RNASE6, ROPN1, ROPN1B, ROPN1L, RPL10, RPLP2, RPS19, RPS19BP1, RPS9, RRAD, RREB1, RSBN1, RYR1, RYR2, RYR3, S100A10, S1PR1, S1PR2, S1PR3, S1PR4, S1PR5, SACM1L, SAG, SCAP, SCARB2, SCG5, SCHIP1, SCN8A, SCT, SCTR, SCYL3, SDCBP, SEPTIN3, SERGEF, SGSM3, SI, SIGLEC10, SIGMAR1, SLC15A1, SLC15A2, SLC17A1, SLC1A1, SLC1A6, SLC22A11, SLC22A12, SLC22A3, SLC22A4, SLC22A5, SLC22A9, SLC25A11, SLC26A3, SLC26A6, SLC2A2, SLC30A3, SLC4A7, SLC4A8, SLC50A1, SLC6A3, SLC6A9, SLC9A3, SLC9A5, SLC9A6, SLCO1A2, SLCO1C1, SLCO3A1, SNX13, SOX4, SPA17, SPAG1, SPR, SRI, SST, SSTR1, SSTR2, SSTR3, SSTR4, SSTR5, ST3GAL2, STARD13, STMN1, STMN2, STOML3, SUPV3L1, TACC3, TAGLN, TAMALIN, TBC1D10A, TBXA2R, TCP1, TIAM1, TIMM22, TMED2, TMEM33, TMEM8B, TNS1, TOR1AIP1, TRAK2, TRDN, TRH, TRHR, TRPC1, TRPC3, TRPC4, TRPC5, TRPC6, TRPC7, TRPM2, TRPM6, TRPM7, TRPV1, TRPV2, TRPV6, TSHB, TSHR, TTC1, TUBA8, TXNDC17, TXNRD1, UBE2M, UBE2O, UCN, UCN3, UHMK1, URB2, VIP, VIPR1, VIPR2, VPS26B, VPS29, VPS35, WDR74, WTAP, XK, ZNF239, ZNF496, ZNF585B, ZNF709
Column: pone.0078919.s003.xlsx-modules_1_dataset-Unnamed_30

Paper: PMC3827084 (part 3 of 8)
